Paper: PMC5343999
Gene lists read by software from the paper's tables and supplementary files (Rummagene). Names were converted to human gene symbols, whatever the organism studied; row order is not kept.

Column: ijms-18-00467.nxml--Gene
Caption: for Sanger sequencing and the TaqMan assays employed in this study are presented in **Table 3**  Oligonucleotide primers used for conventional polymerase chain reaction (PCR) and Sanger sequencing, and the identification numbers of commercially available TaqMan assays used for real-time PCRMTHFRReverseMTRMTRRRAD50MUC1
Genes (5): MTRR, MTHFR, MTR, RAD50, MUC1
